Source: Rummagene, which extracts columns of genes from supplementary tables. Genes are given as human symbols even where the study used another organism, and not in the table's order.

Genes (6): SLC2A1, CA9, KDR, EPOR, GAPDH, VEGFA
Column: oncotarget-07-42086.nxml--A
Caption: to HIF expression (Supplementary Figure 1). The investigated markers display a stronger correlation to HIF**2**  Correlation of HIFs and their regulated genes and transcripts at mRNA (A) and protein (B) expression levelsCAIXEPORGAPDHGLUT1HIF1αHIF2αLDHVEGFRVEGF

Paper: PMC5173118
